Paper: PMC12032977
Gene lists read by software from the paper's tables and supplementary files (Rummagene). Names were converted to human gene symbols, whatever the organism studied; row order is not kept.

Column: biol-2022-1037.nxml-Table_1-Gene_name
Genes (39): ADIPOQ, CD27, PCLAF, LGALS2, TNFSF11, PCK1, GPD1, LRRC15, GZMK, MYOC, MMP3, LAMP3, FASN, CD79A, KLRB1, GNLY, ANGPTL7, SCD, TIMP4, GZMB, CXCL9, CXCL6, JCHAIN, CXCL10, PLIN1, ADH1B, SLC6A3, LAMA2, MMP1, RPS4Y1, MAOA, DDX3Y, ZBTB16, PTPRCAP, GZMA, APOD, CXCL13, FABP4, ADH1C
